Paper: PMC7707833
Source: Rummagene, which extracts columns of genes from supplementary tables. Genes are given as human symbols even where the study used another organism, and not in the table's order.

Column: supplementary_table_2.xlsx-Feuil1-Table_S2-_List_of_the_VUS_identified_by_NGS_in_3_separate_fragments_from_the_left_PCC_of_the_proband_III-1
Caption: Table S2- List of the VUS identified by NGS in 3 separate fragments from the left PCC of the proband III-1
Genes (6): ATM, GNA11, HNF1A, JAK3, KIT, PIK3CA

Column: EC-20-0460.nxml--Gene
Caption: Varsome, leading to a list of 24 variants all classified as VUS (Class 3) (**Table 1**)  List of the 24 nucleotide variants identified by WES in patient III.1 germline DNA and classified as VUSTFAP2EEDEM3TMCC2TMEM214ABHD1BSNWFS1TMCO6KLHL7PSPHCPA1SEC24CRSF1FOXN4RIPK3FOXA1TMEM251TRPM1C2CD4BPKMABCC12PNKPSBF1ARR3
Genes (24): ABCC12, ABHD1, ARR3, BSN, C2CD4B, CPA1, EDEM3, FOXA1, FOXN4, KLHL7, LYSET, PKM, PNKP, PSPH, RIPK3, RSF1, SBF1, SEC24C, TFAP2E, TMCC2, TMCO6, TMEM214, TRPM1, WFS1
